Paper: PMC8675903
Source: Rummagene, which extracts columns of genes from supplementary tables. Genes are given as human symbols even where the study used another organism, and not in the table's order.

Column: Table_1.docx-0-mRNA_mi-RNA
Caption: dehydrogenase (GAPDH) was used as an internal control. All primer sequences are shown in **Supplementary Table 1**  Click here for additional data file
Genes (5): BDNF NGF GDNF VEGFA CREB1
